Gene lists read by software from the paper's tables and supplementary files (Rummagene). Names were converted to human gene symbols, whatever the organism studied; row order is not kept.

Genes (33): ALK, AXL, CSF1R, DDR1, DDR2, EGFR, EPHA2, EPHA3, EPHA4, ERBB3, ERBB4, FGFR1, FGFR2, FGFR3, FLT1, FLT4, IGF1R, INSR, KDR, KIT, MERTK, MET, MST1R, NTRK1, NTRK2, NTRK3, PDGFRA, PDGFRB, RET, ROR1, ROR2, RYK, TYRO3
Column: NIHMS375370-supplement-1.pdf-12-RTK
Caption: stromal cells to modulate drug sensitivity is measured by monitoring GFP levels over time (**Supplementary Fig. 1**)

Paper: PMC3711467
